Paper: PMC12288980
Gene lists read by software from the paper's tables and supplementary files (Rummagene). Names were converted to human gene symbols, whatever the organism studied; row order is not kept.

Column: jciinsight-10-181298-s178.pdf-102-Unnamed_0
Genes (63): APC, CFL1, CFL2, CLASP1, CLASP2, DNAH17, DNAH9, DPYSL2, DST, DYNC1H1, DYNC2H1, FERMT2, FERMT3, ILK, ILKAP, ITGB1BP1, ITGB3, ITGB4, ITGB5, ITGB6, ITGB8, KATNA1, KIF2C, MACF1, MAP1A, MAP1B, MAP2, MAP6, MAPT, MARK4, PFN1, PFN2, PLEC, PTK2, PXN, SRC, TLN1, TLN2, TUBA1A, TUBA1B, TUBA1C, TUBA3C, TUBA3D, TUBA4A, TUBA8, TUBAL3, TUBB, TUBB2A, TUBB2B, TUBB3, TUBB4A, TUBB4B, TUBB6, TUBD1, TUBE1, TUBG1, TUBG2, TUBGCP2, TUBGCP3, TUBGCP4, TUBGCP5, TUBGCP6, VCL

Column: jciinsight-10-181298-s182.xlsx-Figure_7A-Unnamed_1; jciinsight-10-181298-s182.xlsx-Figure_7B-PROTEIN
Genes (104): APC, ARHGAP1, ARHGAP10, ARHGAP17, ARHGAP18, ARHGAP21, ARHGAP23, ARHGAP26, ARHGAP27, ARHGAP29, ARHGAP35, ARHGAP42, ARHGAP5, ARHGAP6, ARHGAP9, ARHGDIA, ARHGEF1, ARHGEF10, ARHGEF10L, ARHGEF11, ARHGEF12, ARHGEF17, ARHGEF18, ARHGEF2, ARHGEF28, ARHGEF37, ARHGEF40, ARHGEF5, ARHGEF6, ARHGEF7, CDC42, CFL1, CFL2, CKAP4, CLASP1, CLASP2, DST, DYNC1H1, DYNC2H1, FERMT2, FERMT3, GDI2, ILK, ILKAP, ITGA1, ITGA11, ITGA2, ITGA3, ITGA5, ITGA6, ITGAV, ITGB1, ITGB1BP1, ITGB3, ITGB4, ITGB5, ITGB8, KATNA1, MACF1, MAP1A, MAP1B, MARK4, PFN1, PFN2, PLEC, PTK2, PXN, RAC1, RAC2, RAC3, RAP1A, RAP1B, RAP1GDS1, RAP2A, RAP2B, RAPGEF2, RAPGEF6, RHOA, RHOB, RHOC, RHOD, RHOG, SRC, TLN1, TLN2, TUBA1B, TUBA1C, TUBA4A, TUBAL3, TUBB, TUBB2A, TUBB2B, TUBB3, TUBB4A, TUBB4B, TUBB6, TUBG1, TUBG2, TUBGCP2, TUBGCP3, TUBGCP4, TUBGCP5, TUBGCP6, VCL

Column: jciinsight-10-181298-s182.xlsx-Figure_7C-PROTEIN
Genes (12): ITGA1, ITGA11, ITGA2, ITGA3, ITGA5, ITGA6, ITGAV, ITGB1, ITGB3, ITGB4, ITGB5, ITGB8
